Paper: PMC7372222
Gene lists read by software from the paper's tables and supplementary files (Rummagene). Names were converted to human gene symbols, whatever the organism studied; row order is not kept.

Column: main.nxml--Gene
Caption: variants (those in or near MARC1, HSD17B13, TM6SF2 and PNPLA3) demonstrated associations with cT1 (**Table 3**)  Effects of all-cause cirrhosis risk alleles on liver cT1MARC1HSD17B13TM6SF2PNPLA3HFESERPINA1
Genes (6): TM6SF2 MTARC1 PNPLA3 HFE HSD17B13 SERPINA1
